Paper: PMC6408817
Source: Rummagene, which extracts columns of genes from supplementary tables. Genes are given as human symbols even where the study used another organism, and not in the table's order.

Column: 13287_2019_1191_MOESM1_ESM.xlsx-Table_S1-Additional_file_1_Table_S1_Primers_that_were_used_for_RT-PCR_in_this_study
Caption: One-Step RT-PCR System with platinum Taq High Fidelity (Invitrogen) using primer pairs specific for **1**  Table S1. Primers that were used for RT-PCR in this study. (XLSX 10 kb)
Genes (16): BCL2L1, TNFRSF10B, HJURP, TP53INP1, PLK2, ANKRD12, CCNF, GDF15, PSRC1, PPM1D, BTG2, NEIL3, TENT5A, GADD45A, MDM2, BBC3
